Source: Rummagene, which extracts columns of genes from supplementary tables. Genes are given as human symbols even where the study used another organism, and not in the table's order.

Genes (81): ACRV1 ACTL9 ACVR1B ADCY2 ADCYAP1R1 AFF3 AFM ALDH3B2 ARVCF ATXN3 BCL2 C17orf78 CALHM4 CCDC42 CCDC71L CDC7 CHRDL1 CPA1 DMRTC2 EPHA6 ERBB2 EXPH5 FEZF1 FEZF2 FGFR4 FMO3 FUT3 FXYD4 GLP1R GPA33 GPR151 H1-5 HCRTR1 HEMGN IL40 ITIH1 KALRN KISS1 KLF14 LRP2 MAGEC1 MEP1B MRGPRX2 MSX2 MYL12B NDRG4 NYX OR1C1 OR2B11 OR5A1 OR5I1 PAX9 PCM1 PDZK1 PIK3C2G PKMYT1 PLA2G4D PNLIPRP1 PRAMEF7 PROKR2 REL RNF168 RRM2 SHMT1 SLC26A11 SLC6A5 SMIM5 SPC25 SPRED3 SYNPR TACR1 TERF1 TMEM26 TROAP UBE2C ZNF19 ZNF37A ZNF774 ZNF90 ZNRF4 ZP2
Column: Table_5.XLSX-Table_S5-Unnamed_1
Caption: Click here for additional data file

Genes (72): ACRV1 ACTL9 ACVR1B ADCY2 AFF3 ALDH3B2 ARVCF ATXN3 BCL2 C17orf78 CALHM4 CCDC42 CCDC71L CDC7 CPA1 EPHA6 ERBB2 EXPH5 FEZF1 FEZF2 FGFR4 FMO3 FUT3 FXYD4 GLP1R GPA33 GPR151 H1-5 HCRTR1 IL40 ITIH1 KALRN KISS1 KLF14 LRP2 MAGEC1 MEP1B METAP2 MRGPRX2 MSX2 MYL12B NDRG4 NYX OR1C1 OR2B11 PAX9 PCM1 PDZK1 PIK3C2G PKMYT1 PLA2G4D PNLIPRP1 PRAMEF7 PROKR2 REL RNF168 RRM2 SHMT1 SLC26A11 SMIM5 SPC25 SPRED3 SYNPR TACR1 TERF1 TMEM26 TROAP UBE2C ZNF19 ZNF37A ZNF774 ZP2
Column: Table_5.XLSX-Table_S5-Unnamed_5
Caption: Click here for additional data file

Genes (38): ACRV1 ACVR1B AFF3 ALDH3B2 ARVCF ATXN3 BCL2 CDC7 CPA1 EXPH5 FGFR4 FMO3 FUT3 GLP1R GPA33 ITIH1 KALRN KISS1 LRP2 MAGEC1 MEP1B MSX2 PCM1 PDZK1 PIK3C2G PKMYT1 PNLIPRP1 REL RRM2 SERPINA4 SLC6A5 SPC25 TACR1 TERF1 TMEM26 TROAP UBE2C ZNF37A
Column: Table_2.XLSX-Table_S2-Unnamed_1
Caption: coefficients β^IBMD≠0. We denoted this gene signature as BMD-genes (see Table 2 and Table **S2**)  Click here for additional data file

Genes (43): ACRV1 ACVR1B AFF3 ALDH3B2 ARVCF ATXN3 BCL2 CDC7 CLEC4M CPA1 EXPH5 FGFR4 FMO3 FUT3 GLP1R GPA33 IL1A ITIH1 KALRN KISS1 LRP2 MAGEC1 MEP1B METAP2 MSX2 PCM1 PDZK1 PIK3C2G PKMYT1 PNLIPRP1 REL RRM2 SERPINA4 SHMT1 SLC6A5 SPC25 TACR1 TERF1 TMEM26 TROAP UBE2C ZNF37A ZP2
Column: Table_2.XLSX-Table_S2-Unnamed_2
Caption: coefficients β^IBMD≠0. We denoted this gene signature as BMD-genes (see Table 2 and Table **S2**)  Click here for additional data file

Genes (24): AFF3 ARVCF ATXN3 AURKA BCL2 EXPH5 FGFR4 FUT3 GPA33 ITIH1 LRP2 MAGEC1 MSX2 PAX9 PCM1 PDZK1 PNLIPRP1 REL RRM2 SPC25 TERF1 TMEM26 TROAP UBE2C
Column: Table_2.XLSX-Table_S2-Unnamed_3
Caption: coefficients β^IBMD≠0. We denoted this gene signature as BMD-genes (see Table 2 and Table **S2**)  Click here for additional data file

Genes (19): AFF3 ARVCF AURKA BCL2 EXPH5 FGFR4 FUT3 ITIH1 LRP2 PAX9 PCM1 PDZK1 PNLIPRP1 REL RRM2 SPC25 TMEM26 TROAP UBE2C
Column: Table_2.XLSX-Table_S2-Unnamed_4
Caption: coefficients β^IBMD≠0. We denoted this gene signature as BMD-genes (see Table 2 and Table **S2**)  Click here for additional data file

Genes (526): ABCE1 ACACA ACRV1 ACSM3 ACTL8 ACVR1B ADCY2 ADCYAP1 ADH6 ADORA1 ADRA1A AFF2 AFF3 AHSG AKAP6 AKT2 ALB ALDH3B2 ALDOB ALK AMHR2 AMMECR1 ANGPT1 AP4E1 APC APOB APOBEC1 AR ARHGAP11A ARHGEF12 ARHGEF16 ARID4B ART1 ARVCF ASCL1 ASF1B ASIP ASPM ATF7 ATP2B2 ATP4B ATP6V0A2 ATP8A2 ATXN3 AURKA AURKB AVPR1A B4GALNT1 B4GALT6 BARX2 BCL2 BIRC5 BLM BMP10 BMP5 BRAF BRCA1 BRCA2 BRS3 BRWD1 BTC BUB1 BUB1B CACNB4 CALCB CASP2 CASR CBL CCKAR CCN4 CCNA2 CCNB2 CCNE1 CCNE2 CCNF CCR3 CCR4 CDC14A CDC20 CDC25A CDC25C CDC27 CDC5L CDC6 CDC7 CDH1 CDH6 CDH8 CDK2 CDK5R1 CDK6 CDKL1 CDKL2 CDT1 CEACAM5 CENPA CENPE CENPF CENPI CEP152 CFTR CHAF1A CHAF1B CHEK1 CHRNA6 CHUK CIITA CLCN5 CLDN18 CLEC4M COL14A1 COL19A1 COL4A3 CPA1 CPSF6 CPT1A CR1 CREBBP CTNND2 CTSE CTSG CUL2 CYP11B1 CYP24A1 CYP27B1 CYP2A6 CYP2A7 CYP2C9 CYP3A4 CYP3A7 CYP4F2 DAZL DBT DCT DDC DDI2 DDX51 DDX6 DHFR DLG1 DLX4 DNMT1 DSG1 DTNA DTYMK E2F1 EGFR ELAVL2 ELK4 ELOVL6 EP300 EPB42 EPHA5 EPHB1 EPHB2 EPHB3 EPYC ERBB3 ERBB4 ERCC2 ERCC4 ESPL1 ESR1 ETV1 ETV3 EXO1 EXPH5 F2RL3 FANCC FANCG FANCI FASLG FBP2 FEV FGB FGFR2 FGFR4 FGL1 FLT1 FLT4 FMO3 FOLH1 FOXM1 FSHR FUT3 GAB1 GAD2 GAS2L3 GCG GDF11 GFAP GHRH GHRHR GLP1R GLRA3 GML GNAT2 GPA33 GPD2 GPLD1 GPR19 GPSM2 GRIK1 GRIN2A GRM5 GRP GUCA1A GUCY2C GYPA GYPB GYPE HELLS HMMR HNF4A HOXB13 HOXB3 HOXC11 HOXD4 HOXD9 HSD3B2 HTR1B HTR1E HTR2A HTR2C HTR4 IFNA1 IFNA16 IFNA21 IFNB1 IFNW1 IL17A IL1A IL3 IL4 IL5 IL9 ISL1 ITGA2 ITGAD ITGB3 ITIH1 ITSN1 KALRN KCNJ10 KCNMA1 KIAA0586 KIF11 KIF14 KIF23 KIF2C KIF4A KIFC1 KISS1 KLK3 KLKB1 KNG1 KNTC1 KRT1 KRT2 KRT33B KRT76 KRT83 KRT86 LBP LECT2 LIG1 LIG3 LIPC LIPF LLGL1 LMNB1 LMNB2 LRP2 LRP6 MAD2L1 MAGEA9 MAGEC1 MAP2 MAPK10 MATN3 MB MC2R MC5R MCM3 MCM4 MCM7 MDM2 MDM4 MELK MEP1B METAP2 MKI67 MLANA MLLT10 MMACHC MMP12 MMP16 MNAT1 MOBP MON2 MPHOSPH9 MPL MPP2 MPZ MSH2 MSX2 MTMR7 MUC1 MUC4 MYB MYBL2 MYEF2 MYH3 MYO7A NCAPH NCOA2 NEBL NEK2 NELL2 NF1 NGFR NHLH2 NOVA1 NPHP1 NPR3 NPY2R NR2C1 NR2F6 NR6A1 NRCAM NRP2 NTNG2 NTRK2 NTRK3 ODF1 OPCML OPRM1 OR2H1 OR7A5 PAH PAPPA PAX3 PAX6 PAX9 PAXIP1 PCM1 PCNA PDE10A PDE3A PDE6A PDX1 PDZK1 PHOX2B PHTF2 PIGR PIGU PIK3C2G PIK3R3 PKMYT1 PKN2 PLG PLK1 PLK4 PLS1 PNLIPRP1 PNLIPRP2 POLA1 POLD1 POLE2 POU6F2 PPAT PPM1E PPP2R1B PPP2R5E PRIM1 PRKACA PRL PRLR PROX1 PROZ PRPS1L1 PRTN3 PSG1 PSPC1 PTGER3 PTK7 PTPN21 PTTG1 RAD51 RAD51AP1 RAD54L RB1 RBBP7 RBBP8 RBL1 RCC1 RECQL5 REG1A REG1B REL RFC3 RFC4 RFC5 RGS7 RIBC2 RNF8 ROS1 RPH3A RPS6KA5 RPS6KB1 RREB1 RRM2 RUNX1T1 RUNX2 RXRG RYR3 SCN7A SCNN1G SEMA3D SEMA6A SERPINA4 SERPINB4 SERPINB5 SERPINC1 SGPP2 SHMT1 SHOX SIM1 SIM2 SIX6 SLC10A1 SLC10A2 SLC12A3 SLC15A1 SLC17A1 SLC17A3 SLC1A2 SLC2A1 SLC30A3 SLC34A1 SLC4A4 SLC6A2 SLC6A4 SLC6A5 SLC7A2 SLC8A1 SMAD5 SMC2 SMC4 SNX9 SOX11 SOX12 SOX2 SOX5 SP1 SP4 SPAG11B SPAM1 SPC25 SPTA1 SSH2 SSTR3 SSX3 STIL STK4 SULT2B1 TACR1 TAF1 TAF5 TAT TBR1 TBX5 TBXT TEP1 TERF1 TERT TFAP2A TFDP1 TGFBR1 THPO THRA TIMELESS TJP1 TK1 TLL1 TMEM26 TMPO TOP2A TOPBP1 TP53 TPD52 TPO TPX2 TRAIP TRH TRIM10 TRIP13 TROAP TRPM1 TSHB TSHR TTF2 TYR UBE2C UBE3A UGT2B15 VCY1B WDHD1 WDR62 WEE1 WNT1 WNT10B WNT2 WRN WT1 WWOX XDH XRCC2 XYLB ZKSCAN3 ZMYND8 ZNF157 ZNF37A ZNF79 ZP2 ZWINT
Column: Table_1.XLSX-TableS1-Unnamed_1
Caption: data and dBMD = 526 genes when integrating mRNA and CNAs data (see, Table **S1**)  Click here for additional data file

Genes (524): ABCE1 ACACA ACRV1 ACSM3 ACTL8 ACVR1B ADCY2 ADCYAP1 ADH6 ADORA1 ADRA1A AFF2 AFF3 AHSG AKAP6 AKT2 ALB ALDH3B2 ALDOB ALK AMHR2 AMMECR1 ANGPT1 AP4E1 APC APOB APOBEC1 AR ARHGAP11A ARHGEF12 ARHGEF16 ARID4B ART1 ARVCF ASCL1 ASF1B ASIP ASPM ATF7 ATP2B2 ATP4B ATP6V0A2 ATP8A2 ATXN3 AURKA AURKB AVPR1A B4GALNT1 B4GALT6 BARX2 BCL2 BIRC5 BLM BMP10 BMP5 BRAF BRCA1 BRCA2 BRS3 BRWD1 BTC BUB1 BUB1B CACNB4 CALCB CASP2 CASR CBL CCKAR CCN4 CCNA2 CCNB2 CCNE1 CCNE2 CCNF CCR3 CCR4 CDC14A CDC20 CDC25A CDC25C CDC27 CDC5L CDC6 CDC7 CDH1 CDH6 CDH8 CDK2 CDK5R1 CDK6 CDKL1 CDKL2 CDT1 CEACAM5 CENPA CENPE CENPF CENPI CEP152 CFTR CHAF1A CHAF1B CHEK1 CHRNA6 CHUK CIITA CLCN5 CLDN18 CLEC4M COL14A1 COL19A1 COL4A3 CPA1 CPSF6 CPT1A CR1 CREBBP CTNND2 CTSE CTSG CUL2 CYP11B1 CYP24A1 CYP27B1 CYP2A6 CYP2A7 CYP2C9 CYP3A4 CYP3A7 CYP4F2 DAZL DBT DCT DDC DDI2 DDX51 DDX6 DHFR DLG1 DLX4 DNMT1 DSG1 DTNA DTYMK E2F1 EGFR ELAVL2 ELK4 ELOVL6 EP300 EPB42 EPHA5 EPHB1 EPHB2 EPHB3 EPYC ERBB3 ERBB4 ERCC2 ERCC4 ESPL1 ESR1 ETV1 ETV3 EXO1 EXPH5 F2RL3 FANCC FANCG FANCI FASLG FBP2 FEV FGB FGFR2 FGFR4 FGL1 FLT1 FLT4 FMO3 FOLH1 FOXM1 FSHR FUT3 GAB1 GAD2 GAS2L3 GCG GDF11 GFAP GHRH GHRHR GLP1R GLRA3 GML GNAT2 GPA33 GPD2 GPLD1 GPR19 GPSM2 GRIK1 GRIN2A GRM5 GRP GUCA1A GUCY2C GYPA GYPB GYPE HELLS HMMR HNF4A HOXB13 HOXB3 HOXC11 HOXD4 HOXD9 HSD3B2 HTR1B HTR1E HTR2A HTR2C HTR4 IFNA1 IFNA16 IFNA21 IFNB1 IFNW1 IL17A IL1A IL3 IL4 IL5 IL9 ISL1 ITGA2 ITGAD ITGB3 ITIH1 ITSN1 KALRN KCNJ10 KCNMA1 KIAA0586 KIF11 KIF14 KIF23 KIF2C KIF4A KIFC1 KISS1 KLK3 KLKB1 KNG1 KNTC1 KRT1 KRT2 KRT33B KRT76 KRT83 KRT86 LBP LECT2 LIG1 LIG3 LIPC LIPF LLGL1 LMNB1 LMNB2 LRP2 LRP6 MAD2L1 MAGEA9 MAGEC1 MAP2 MAPK10 MATN3 MB MC2R MC5R MCM3 MCM4 MCM7 MDM2 MDM4 MELK MEP1B METAP2 MKI67 MLANA MLLT10 MMACHC MMP12 MMP16 MNAT1 MOBP MON2 MPHOSPH9 MPL MPP2 MPZ MSH2 MSX2 MTMR7 MUC1 MUC4 MYB MYBL2 MYEF2 MYH3 MYO7A NCAPH NCOA2 NEBL NEK2 NELL2 NF1 NGFR NHLH2 NOVA1 NPHP1 NPR3 NPY2R NR2C1 NR2F6 NR6A1 NRCAM NRP2 NTNG2 NTRK2 NTRK3 ODF1 OPCML OPRM1 OR2H1 OR7A5 PAH PAPPA PAX3 PAX6 PAX9 PAXIP1 PCM1 PCNA PDE10A PDE3A PDE6A PDX1 PDZK1 PHOX2B PHTF2 PIGR PIGU PIK3C2G PIK3R3 PKMYT1 PKN2 PLG PLK1 PLK4 PLS1 PNLIPRP1 PNLIPRP2 POLA1 POLD1 POLE2 POU6F2 PPAT PPM1E PPP2R1B PPP2R5E PRIM1 PRKACA PRL PRLR PROX1 PROZ PRPS1L1 PRTN3 PSG1 PSPC1 PTGER3 PTK7 PTPN21 PTTG1 RAD51 RAD51AP1 RAD54L RB1 RBBP7 RBBP8 RBL1 RCC1 RECQL5 REG1A REG1B REL RFC3 RFC4 RFC5 RGS7 RIBC2 RNF8 ROS1 RPH3A RPS6KA5 RPS6KB1 RREB1 RRM2 RUNX1T1 RUNX2 RXRG RYR3 SCN7A SCNN1G SEMA3D SEMA6A SERPINA4 SERPINB4 SERPINB5 SERPINC1 SGPP2 SHMT1 SIM1 SIM2 SIX6 SLC10A1 SLC10A2 SLC12A3 SLC15A1 SLC17A1 SLC17A3 SLC1A2 SLC2A1 SLC30A3 SLC34A1 SLC4A4 SLC6A2 SLC6A4 SLC6A5 SLC7A2 SLC8A1 SMAD5 SMC2 SMC4 SNX9 SOX11 SOX12 SOX2 SOX5 SP1 SP4 SPAG11B SPAM1 SPC25 SPTA1 SSH2 SSTR3 SSX3 STIL STK4 SULT2B1 TACR1 TAF1 TAF5 TAT TBR1 TBX5 TBXT TEP1 TERF1 TERT TFAP2A TFDP1 TGFBR1 THPO THRA TIMELESS TJP1 TK1 TLL1 TMEM26 TMPO TOP2A TOPBP1 TP53 TPD52 TPO TPX2 TRAIP TRH TRIM10 TRIP13 TROAP TRPM1 TSHB TSHR TTF2 TYR UBE2C UBE3A UGT2B15 WDHD1 WDR62 WEE1 WNT1 WNT10B WNT2 WRN WT1 WWOX XDH XRCC2 XYLB ZKSCAN3 ZMYND8 ZNF157 ZNF37A ZNF79 ZP2 ZWINT
Column: Table_1.XLSX-TableS1-Unnamed_2
Caption: data and dBMD = 526 genes when integrating mRNA and CNAs data (see, Table **S1**)  Click here for additional data file

Genes (63): AFF3 AFM ARVCF ATXN3 AURKA BCL2 BPIFB3 C17orf78 CACNA1E CCDC71L CDC7 CHRDL1 CRYGN CSHL1 DNAH9 EPHA6 EXPH5 FAM3B FEZF2 FGFR4 FMO3 FUT3 GLP1R GLRA1 GLYATL3 GPA33 GPR151 GPR87 HJV HLCS IFNA6 IFNK ITIH1 LIPK LRP2 MAGEC1 MAP7D3 MDGA2 MRGPRX2 MSX2 NUP210L OR10AD1 OR5I1 OR6Y1 OR8S1 PAX9 PCDHB7 PCM1 PDZK1 PIK3C2G PNLIPRP1 REL RRM2 SLC22A25 SOWAHB SPATA4 SPC25 SYT10 TMEM26 TROAP UBE2C ZFYVE27 ZNF774
Column: Table_6.XLSX-Table_S6-Unnamed_1
Caption: Click here for additional data file

Genes (59): AFF3 AFM ARVCF ATXN3 AURKA BCL2 BPIFB3 C17orf78 CACNA1E CCDC71L CHRDL1 CRYGN CSHL1 DNAH9 EPHA6 EXPH5 FAM3B FEZF2 FGFR4 FUT3 GLP1R GLRA1 GLYATL3 GPA33 GPR151 GPR87 HJV HLCS IFNA6 IFNK ITIH1 LIPK LRP2 MAGEC1 MAP7D3 MDGA2 MRGPRX2 MSX2 NUP210L OR10AD1 OR5I1 OR8S1 PAX9 PCDHB7 PCM1 PDZK1 PNLIPRP1 REL RRM2 SLC22A25 SOWAHB SPATA4 SPC25 SYT10 TMEM26 TROAP UBE2C ZFYVE27 ZNF774
Column: Table_6.XLSX-Table_S6-Unnamed_5
Caption: Click here for additional data file

Paper: PMC6011013
